Gene lists read by software from the paper's tables and supplementary files (Rummagene). Names were converted to human gene symbols, whatever the organism studied; row order is not kept.

Genes (5): BRAF ERBB2 EGFR GAPDH KRAS
Column: 1471-2407-12-569.nxml--Genes

Paper: PMC3537527
